Paper: PMC12016179
Source: Rummagene, which extracts columns of genes from supplementary tables. Genes are given as human symbols even where the study used another organism, and not in the table's order.

Column: 13065_2025_Article_1471.nxml-Table_2-Bond_length_Å; 13065_2025_Article_1471.nxml-Table_2-Unnamed_8
Genes (10): C3, C7, C6, C4A, C12orf57, C5, C9, PLAC8, SUPT20H, C2
